Paper: PMC7859285
Gene lists read by software from the paper's tables and supplementary files (Rummagene). Names were converted to human gene symbols, whatever the organism studied; row order is not kept.

Column: fcell-08-631491.nxml--Ensembl_id; fcell-08-631491.nxml--Gene_name
Caption: constructing predictive model when considering the balance between performance and number of the signature (**Table 1**)  Detailed information of eight biomarkers in the coding-non-coding RNA signatureEPLG3TMEM151AEFCAB1MAPTAC073320.1ART3BRDTHRG
Genes (7): TMEM151A, MAPT, CLXN, BRDT, EFNA3, ART3, HRG

Column: Table_1.XLSX-Sheet1-ENSG_id
Caption: in cervical cancer patients with lymph node metastasis compared to those that were not (**Supplementary Table 1**)  Lists of differentially expressed mRNAs and lncRNAs between cervical cancer patients with and without lymph node metastasis  Click here for additional data file
Genes (223): PCSK1N, TMEFF2, SERPINC1, HAP1, CCNA1, HRG, DIRAS2, AOC1, FOXG1, EPS8L3, KRT81, SP6, NDP, COL11A2, RAPSN, CLSTN2, ZNF135, STK32B, NOG, CLDN2, GFI1B, TMEM114, SMIM24, SSTR2, PTX3, SMOC1, PPP1R1A, KCNH1, MIA, CLXN, CSF3, MYMX, C4BPB, FGF9, NPAS3, CHRDL2, DNAJC22, HES5, CFAP65, MGAM2, RIIAD1, MT3, SPATA21, MUCL3, FRMPD4, ATP13A5, VGLL1, SH2D6, DLGAP1, ZNF730, MUC5AC, HNF1A, AGT, CAPN9, FER1L5, TMT1B, AK5, CDH17, BMPER, PIWIL2, HHIP, OGDHL, NKAIN2, VWA5B1, MYLK3, ENPP3, ATP2B3, NEB, NMUR2, AGXT, MYLK, ZC4H2, DAW1, RBM20, CDH4, TMSB15A, WNT6, ATP2B2, NRXN3, CD36, LURAP1L, KCNH8, RIMBP2, STK32A, COL26A1, PALM3, PLA2G10, DEUP1, HSD17B3, ERICH3, PTPRQ, ADGRG2, ANKRD35, KCNH3, CFAP90, ENKUR, PAX2, RNF182, USH1C, TMEM35A, IGDCC3, LYPD8, CRISPLD1, POPDC1, APOA1, SPINK1, ESRRG, SPAG6, PLGRKT, CTAGE6, TREH, ACER1, CST4, CADM1, RGS7BP, CCN6, ADD2, SYTL5, JAK2, VIL1, TET1, LIX1, CSMD1, ITGB3, GPC4, LOC124900286, RASD1, SLIT1, HGD, ALOX15, IL23A, SLC3A1, NFE2, ABCC6, SLC28A2, CCBE1, SGK2, REN, GPC5, MUC2, SLC4A4, MYO1A, CFAP74, C16orf89, LGI2, EFNA3, FOXB1, POPDC3, C4A, C4BPA, RASL10B, MAPT, SLC35F3, DSCAML1, CLRN3, BRINP1, AR, MUC3A, TBX10, ZNF474, HMCN1, PGC, ART3, ASTN1, NOS1, CAPN6, CHGA, LGALS4, NOBOX, ATP1A3, DRD1, CDH16, LRRC43, PDE11A, LEFTY1, LRP2, ACY3, LRRC31, SEC14L5, ISL2, NPTX2, SPX, NRCAM, NTRK3, FATE1, CYP11A1, FRRS1L, CAPSL, TRO, LGSN, BRDT, ANKRD24, COL25A1, APOA2, CD177, GPR173, ELF5, FAM178B, SLC1A6, CLDN19, SLC4A8, CRIPTO, ACHE, SLITRK4, CTSE, CCDC154, TFF1, CFAP210, ZNF492, C4B, NPFFR1, TMEM151A, MYO18B, B3GAT1, AQP7, CYP8B1, LRP1B, SLC25A47, EMX2, SLC6A2, CSF2, PLA2G2A, CRYM
